Gene lists read by software from the paper's tables and supplementary files (Rummagene). Names were converted to human gene symbols, whatever the organism studied; row order is not kept.

Genes (5): CYP1A2 CYP2C9 CYP2D6 CYP2C19 CYP3A4
Column: 12859_2017_1546_MOESM4_ESM.xlsx-Table_1-CYP_isoforms

Paper: PMC5333429
